Paper: PMC12672307
Gene lists read by software from the paper's tables and supplementary files (Rummagene). Names were converted to human gene symbols, whatever the organism studied; row order is not kept.

Column: fphys-16-1696916.nxml-TABLE_3-Gene_names
Genes (25): ACTN2 BIN1 CASQ2 CDH15 CFD CKM CLSTN2 DES ENO3 FBLN2 KLHL41 LAMA4 MGP MYH3 MYH7 NES NID1 NID2 PAMR1 PDGFRB PRG4 SVEP1 TPM1 TRIM72 TTN

Column: Table1.xlsx-Proteins-Gene_names
Genes (473): A2M ABI3BP ACAN ACLY ACTG1 ACTN1 ACTN2 ACTN4 ACTR2 ACTR3 ADSL AEBP1 AHCY AKR1A1 ALCAM ALDH1A1 ALDH9A1 ALDOA ALDOC ALPL ANGPTL7 ANPEP ANXA1 ANXA5 APEH APLP2 APOA1 APOB APOC3 APOD APOE APP ARHGAP1 ARL6IP5 ARPC2 ARPC3 ARSA ASAH1 ATIC ATP5F1A ATP5F1B AXL B4GALT1 B4GAT1 BASP1 BCAM BGN BIN1 BMP1 BTD C1QTNF5 C1R C1S C2 C3 CACNA2D1 CALR CALU CAND1 CAP2 CAPN1 CAPN2 CAPZA2 CARS1 CASQ2 CAT CCDC80 CCN2 CCT2 CCT3 CCT4 CCT5 CCT6A CCT8 CD109 CD248 CD44 CDH13 CDH15 CDH2 CDH5 CDH6 CEMIP CFB CFD CFH CFL1 CHI3L1 CHST3 CKB CKM CLEC11A CLIC1 CLIC4 CLSTN1 CLSTN2 CLTC CLU CNDP2 CNTN1 COL11A1 COL12A1 COL14A1 COL15A1 COL18A1 COL1A1 COL1A2 COL2A1 COL3A1 COL4A1 COL4A2 COL5A1 COL5A2 COL6A1 COL6A2 COL6A3 COL8A1 COMP CORO1C CPE CPQ CRLF1 CRYAB CRYZ CS CSF1 CSPG4 CTHRC1 CTSB CTSC CTSD CTSK CUTA DAG1 DCN DCTN1 DES DKK3 DPP3 DPP4 DPYSL2 ECH1 ECM1 EEA1 EEF1B2 EEF1D EEF1G EEF2 EFEMP1 EFEMP2 EIF2S2 EMILIN1 ENO1 ENO2 ENO3 ENPP2 EPDR1 ERP44 EXT1 EXT2 F10 F13A1 FAP FASN FAT1 FBLN1 FBLN2 FBLN5 FBN1 FBN2 FDPS FKBP10 FLNA FLNC FMOD FN1 FRAS1 FSTL1 GALNS GAPDH GAS6 GASK1B GBA1 GBE1 GDF15 GDI2 GGH GLO1 GLUD1 GNPTG GNS GOLM1 GOT1 GPC1 GPI GPNMB GPX3 GRN GSN GSR GSS GSTP1 H4C1 HARS1 HEXA HEXB HRC HSP90AA1 HSP90AB1 HSP90B1 HSPA4 HSPA5 HSPA8 HSPB1 HSPB2 HSPB3 HSPB6 HSPD1 HSPE1 HSPG2 HTRA1 ICOSLG IDH1 IDS IGF2 IGF2R IGFBP2 IGFBP3 IGFBP4 IGFBP6 IGFBP7 ILK IPO5 IQGAP1 ISLR ITGB1 ITGBL1 ITM2B JAG1 KCTD12 KLHL41 KPNB1 LAMA1 LAMA2 LAMA4 LAMA5 LAMB1 LAMB2 LAMC1 LAMP2 LAP3 LDHA LDHB LDLR LGALS1 LGALS3 LGALS3BP LGMN LMNA LOX LOXL2 LRP1 LTBP1 LTBP2 LUM MACF1 MAMDC2 MAN2B1 MAN2B2 MDH1 MDH2 MEGF10 MFAP5 MFGE8 MGP MIF MMP11 MMP2 MRC2 MSN MTAP MVP MYH3 MYH8 MYH9 MYL4 MYL6 MYL6B NACA NAGLU NAP1L1 NCAM1 NEO1 NES NID1 NID2 NME1 NNMT NPEPPS NPM1 NRCAM NRP1 NUCB1 NUCB2 OLA1 OLFML2B OLFML3 OMD P4HB PAMR1 PAPPA PARK7 PCOLCE PDGFRB PDIA3 PEPD PFDN2 PGAM1 PGD PGK1 PKM PLBD2 PLEC PLIN3 PLOD1 PLOD2 PLOD3 PLS3 PLTP PLXDC2 PLXNB2 POSTN PPIA PPP2R1A PRDX1 PRDX2 PRDX3 PRDX4 PRDX6 PRG4 PRKCSH PROCR PROS1 PSAP PSMA1 PSMA2 PSMA3 PSMA4 PSMA5 PSMA6 PSMB1 PSMB2 PSMB3 PSMB4 PSMB5 PSMB6 PSMB7 PSMD2 PTGDS PTK7 PTPRG PTPRK PTPRS PTX3 PVR PXDN PYGL QSOX1 RAN RBP4 RCN1 RCN3 RNH1 RPL12 RPLP1 RPLP2 RPS18 RPS3 RPSA RTN4 S100A13 S100A16 S100A6 SCUBE3 SDC4 SDCBP SDF4 SEMA7A SEPTIN11 SEPTIN7 SEPTIN9 SERPINA3 SERPINB6 SERPINE1 SERPINE2 SERPINF1 SERPING1 SERPINH1 SETD7 SFRP4 SGSH SLC3A2 SOD2 SOD3 SPARC SPOCK1 SPTAN1 SPTBN1 SRGN SRPX SRPX2 SSBP1 ST8SIA2 SVEP1 TAGLN TAGLN2 TARS1 TCP1 TF TGFBI THBS1 THBS2 THBS3 THBS4 TIMP1 TIMP2 TKT TLN1 TNC TNNC1 TNNC2 TNNI1 TNNT2 TNXB TP53I3 TPI1 TPM1 TPM2 TPM3 TPM4 TPP1 TRIM72 TSN TTN TUBA4A TUBB TUBB4B TUBB6 TXNRD1 UBA1 UCHL1 UGGT1 UGP2 USP5 VASN VAT1 VBP1 VCAM1 VCAN VCL VCP VIM VNN1 VNN2 WARS1 WDR1 XPNPEP1 YWHAB YWHAE YWHAG YWHAH YWHAQ YWHAZ

Column: Table1.xlsx-T2D_Proteins_-_Pathways-Unnamed_9
Genes (6): ALDH9A1 CKM CS ENO2 MTAP NME1

Column: Table1.xlsx-PC1_Proteins_-_Pathways-Unnamed_9
Genes (16): AHCY AKR1B1 ALDH1A1 ATP5F1B CTSD EEF2 FASN FDPS GAPDH GLO1 GOT1 PARK7 PGAM1 PTGDS TKT UGP2

Column: Table1.xlsx-Sig_Proteins_-_Pathways-Unnamed_9
Genes (20): ADSL AHCY AKR1B1 B4GAT1 CARS1 CHST3 CTSD FASN FDPS GLUD1 GSR IDS LDHB MDH1 MIF NME1 PGAM1 PRDX6 PTGDS PYGL

Column: Table1.xlsx-NGT_miR_targets_-_Pathways-Unnamed_9
Genes (14): ADH7 CDO1 CEPT1 EXT1 FICD GNPDA2 GSTT1 LDHC MINPP1 PIP4K2B PLA2G2F RDH14 TXNDC2 WARS2

Column: Table1.xlsx-NGT_miR_targets_-_Pathways-Unnamed_14
Genes (76): ADH7 ALG10B APOL1 BATF BLNK BPIFB4 BTG2 CACNG8 CCR5 CDH12 CDO1 CHMP2B COPS2 CPA3 CSNK2A1 CTTN CYCS CYSLTR2 DCSTAMP DPY30 DVL1 EBF2 EDN3 EPOR FAS FBXW11 FGFBP1 FNTA FUZ GAS1 GDF2 GREM1 GRIN2B GSTT1 HES7 HLA-DRB1 HMGA2 ICAM4 IL19 IYD KCNJ5 KLRD1 LDHC LIN54 LSM2 MAP2K5 MAPT MINPP1 MT-ATP6 MYF5 OR5M3 PEA15 PIP4K2B PTPRK PWP2 RBM14 RHAG RIPK1 RNF7 SDHAF1 SEC23IP SERPINH1 SLC2A3 SLC5A8 SPCS2 SSR1 TFRC TLR7 TNFRSF10A TNFRSF13B TNNI1 USF2 VAMP2 WDR48 WNT16 ZFAND6
